Source: Rummagene, which extracts columns of genes from supplementary tables. Genes are given as human symbols even where the study used another organism, and not in the table's order.

Genes (17): ALK ARID1A BRAF CCND1 CDKN2A CTNNB1 EGFR ERBB2 KDR KRAS MAP2K7 MET PIK3CA PTEN SMAD4 TERT TP53
Column: ol-27-01-14155.nxml--Genomic_profiling
Caption: cancers, the major organs involved with inherited cancer are the colon, pancreas, and stomach. **Table II**  Characteristic feature of hereditary gastrointestinal cancersMLH1, MSH2,MSH6, PMS2,EPCAMAPCSMAD4,BMPR1ASTK11TP53MUTYHPTENCDH1BRCA1, BRCA2,PALB2CDKM2A

Paper: PMC10696628
